Paper: PMC8847717
Source: Rummagene, which extracts columns of genes from supplementary tables. Genes are given as human symbols even where the study used another organism, and not in the table's order.

Column: biol-2022-0003.nxml--ID
Caption: 83 DERs for independent prognostic-related DERs. Finally, 17 significantly independent prognosis-related DERs were obtained (**Table 2**)  RNAs that were significantly associated with prognosis using multivariate Cox regression analysisSOX9-AS1LINC00665LINC01134FLVCR1DNAJC6SLC7A6ZWINTKIF20ACENPFCCNB1CBX2NQO1SFNCCNA2FRAS1SPC24RECQL4
Genes (14): CBX2, CENPF, CCNA2, CCNB1, FLVCR1, DNAJC6, SLC7A6, SPC24, NQO1, FRAS1, RECQL4, ZWINT, SFN, KIF20A
